Paper: PMC10633927
Source: Rummagene, which extracts columns of genes from supplementary tables. Genes are given as human symbols even where the study used another organism, and not in the table's order.

Column: 12967_2023_4600_MOESM14_ESM.xlsx-Table_S14-Table_S14_Survial_analysis_for_pseudotime_differential_genes; 12967_2023_4600_MOESM14_ESM.xlsx-Table_S15-Table_S15_Correlation_for_genes_and_Pseudotime_in_stage_I_II; 12967_2023_4600_MOESM14_ESM.xlsx-Table_S15-Unnamed_1; 12967_2023_4600_MOESM14_ESM.xlsx-Table_S16-Table_S16_Correlation_for_genes_and_Pseudotime_in_stage_III; 12967_2023_4600_MOESM14_ESM.xlsx-Table_S16-Unnamed_1
Caption: AUCell [26] function to calculate the pathway enrichment scores for different populations (Additional file **14**)  Additional file 14: Survial analysis for pseudotime differential genes
Genes (31): ANGPTL4 BCL6 BGN BRCA1 BSG CAVIN1 CDC42 CLU COMP CRYAB CTNNB1 CXCL1 CXCL8 CYB5R1 EPHB2 ETS2 FKBP5 GADD45B GLRX HSPB1 LAMA2 MGP MYB MYL9 NAMPT PTPA PTPN6 SRF TAGLN TIMP1 VHL

Column: 12967_2023_4600_MOESM13_ESM.xlsx-TableS12-Table_S11_Stage_I_II_Differential_Genes; 12967_2023_4600_MOESM13_ESM.xlsx-TableS12-Unnamed_5
Caption: used to distinguish tumor cells from normal epithelial cells and immune cells (Additional file **13**)  Additional file 13: Stage III Differential Genes
Genes (658): ABCB1 ABCC3 ABCG2 ABI3BP ACTA2 ACTG2 ACTN4 ACVR1 ADAM10 ADAM12 ADAM17 ADM AFAP1L2 AGER AGO2 AGR2 AHR AKT1 AKT2 ALAD ALDH1A1 ALDOB ANG ANGPTL4 ANPEP ANXA1 ANXA2 ANXA5 APBB1 APLP1 AQP3 AQP9 AR AREG ARHGEF12 ARHGEF2 ARRB1 ATXN1 AURKA AXIN1 AXIN2 AXL BAG3 BASP1 BATF2 BCL2 BCL2L1 BCL6 BDNF BGN BHLHE40 BIRC2 BIRC5 BMP1 BMP2 BMP6 BRAF BRCA1 BRF2 BSG BTRC C5AR1 CADM1 CALD1 CALU CAMK1D CAP2 CAPG CAV1 CAVIN1 CBLB CBR1 CCL19 CCL2 CCL20 CCL22 CCL25 CCL5 CCN1 CCN2 CCNA2 CCND1 CCND2 CCNG2 CCR5 CCR7 CD14 CD151 CD274 CD36 CD44 CD59 CD63 CD82 CDC42 CDH1 CDH11 CDH13 CDH2 CDH6 CDKN1A CDKN1B CDKN2A CEBPA CEBPB CFTR CKS2 CLDN4 CLDN7 CLU COL11A1 COL12A1 COL16A1 COL1A1 COL1A2 COL3A1 COL4A1 COL4A2 COL5A1 COL5A2 COL5A3 COL6A2 COL6A3 COL7A1 COL8A2 COLGALT1 COMP COPA CREBBP CRLF1 CRMP1 CRYAB CSF2 CSK CSNK2B CTBP1 CTHRC1 CTNNB1 CTNND1 CTSL CTSZ CUL3 CUL4A CX3CL1 CXCL1 CXCL12 CXCL13 CXCL14 CXCL16 CXCL6 CXCL8 CXCL9 CXCR4 CYB5R1 CYP7B1 DAB2 DCN DKK1 DNMT1 DPYSL3 DST DVL2 DYRK2 E2F1 ECM1 ECM2 ECT2 EDIL3 EDN1 EED EFEMP1 EFEMP2 EGF EGFR EGLN3 EGR1 EHD1 EIF2AK3 EIF2S1 EIF4E EIF4G1 EIF5A ELN EMP3 ENG ENO1 ENO2 EPB41L3 EPCAM EPHA2 EPHB2 EPHB3 ERBB2 ERN1 ERRFI1 ESR1 ESR2 ESRP2 ESRRA ETS1 ETS2 ETV1 ETV4 EXOC4 EZH2 EZR F2 F2R F2RL2 F3 FAP FAS FASN FBLN1 FBLN2 FBLN5 FBN1 FBN2 FBP1 FBXW7 FERMT2 FGF2 FGF9 FGFR1 FHL1 FHL2 FKBP5 FLNA FLOT2 FMOD FN1 FOSL1 FOXA2 FOXC1 FOXC2 FOXJ2 FOXN3 FOXO1 FOXO3 FOXO4 FRAT1 FSCN1 FSTL1 FSTL3 FUCA1 FURIN FUT4 FZD2 FZD7 FZD8 G3BP1 GAB2 GADD45A GADD45B GAPDH GAS1 GATA3 GEM GJA1 GLI1 GLIPR1 GLIPR2 GLO1 GLRX GLS GLS2 GPC1 GPC3 GPI GPX7 GREM1 GSK3B GSN HAS2 HBEGF HDAC1 HDAC2 HDAC3 HDAC5 HDAC6 HDAC9 HDGF HES1 HGF HIF1A HIPK2 HK2 HMGB3 HMOX1 HNF4A HOXB9 HPGD HRAS HRG HS6ST2 HSP90AA1 HSPA4 HSPA5 HSPB1 HSPB2 HTRA1 ID1 ID2 IDH1 IDH2 IFT88 IGF1 IGF1R IGFBP2 IGFBP3 IGFBP4 IGFBP7 IKBKG IL11 IL15 IL18 IL1B IL23A IL32 IL6 IMP3 INHBA INPP4B IRF6 IRF8 IRS1 IRS2 ISG15 ITGA2 ITGA3 ITGA5 ITGA6 ITGAV ITGB1 ITGB3 ITGB4 ITGB5 JAG1 JAG2 JAK2 JUN JUNB KAT2B KCNN4 KDM3A KDM4B KDM6B KIF5B KIT KLF4 KLF5 KLF6 KMT5A KRT17 KRT18 KRT19 KRT8 L1CAM LAMA1 LAMA2 LAMA3 LAMC1 LAMC2 LATS1 LEF1 LGALS1 LGALS3 LIF LIMA1 LMNA LMNB1 LOX LOXL1 LOXL2 LRIG1 LRP1 LRRC15 LTBP1 LUM LYN LYPD3 MAGEE1 MAP3K7 MAPK1 MAPK14 MAPK8 MATN2 MATN3 MCL1 MCM7 MDK MDM2 MEF2D MEST MET MFAP5 MGLL MGP MMD MMP1 MMP11 MMP13 MMP14 MMP2 MMP3 MMP7 MMP9 MSN MSX1 MTA1 MTHFD2 MTOR MUC1 MXRA5 MYB MYBL2 MYC MYCN MYD88 MYL9 MYLK NAMPT NCOA3 NCSTN NDRG1 NDRG2 NEDD4L NF1 NFIL3 NFKB1 NFKBIA NHERF1 NID2 NLRP3 NME1 NMI NNMT NOG NOTCH1 NOTCH2 NOTCH3 NOTCH4 NR1I2 NR4A1 NRP1 NRP2 NT5E NTM NUCLEOLIN NUMB OSM OVOL2 OXTR P2RY2 P3H1 PAK1 PAK4 PCBP1 PCOLCE PCOLCE2 PCSK1 PDCD1 PDCD4 PDGFB PDGFRB PDLIM4 PDPN PEBP1 PFN2 PGF PGRMC1 PHLDA1 PHLDA2 PIK3CA PIK3R3 PIN1 PKD1 PKP3 PLA2G4A PLAC8 PLAUR PLOD1 PLOD2 PLOD3 PMEPA1 PMP22 POMC POSTN PPARG PPARGC1A PPIB PPM1D PPP1R8 PRDX1 PRKAA2 PRKCA PRKCE PRRX1 PRSS2 PSME3 PTEN PTGS2 PTHLH PTK2 PTP4A3 PTPA PTPN11 PTPN14 PTPN6 PTX3 PVR QSOX1 RAB22A RAC1 RACK1 RAF1 RASA1 RASAL2 RB1 RELA RGS4 RHOA RHOB RHOG RNH1 ROCK1 ROS1 RUNX1 S100A4 S100A9 SAT1 SATB1 SCG2 SCUBE2 SDC1 SDC2 SDC4 SERPINE1 SERPINE2 SERPINH1 SFRP1 SFRP4 SGCB SGCD SHC1 SHH SIAH1 SIAH2 SIRT1 SKI SKIL SKP1 SKP2 SLC2A1 SLC39A6 SLC6A8 SLIT2 SLIT3 SMAD2 SMAD3 SMAD7 SMC1A SMC3 SMURF2 SNAI2 SNTB1 SOCS3 SOD2 SOX9 SP1 SPARC SPDEF SPHK1 SPOCK1 SPOP SPP1 SPRY2 SQSTM1 SRC SRF SRI ST14 ST6GAL1 STAT1 STAT3 STAT5A STC2 TACC3 TAGLN TBK1 TCF7 TFPI2 TGFA TGFB1 TGFB2 TGFB3 TGFBI TGFBR1 TGFBR2 TGFBR3 TGM2 THBD THBS1 THBS2 THY1 TIAM1 TIMELESS TIMP1 TIMP2 TIMP3 TJP1 TLE1 TLE4 TNC TNF TNFAIP3 TNFRSF11B TNFRSF12A TNFSF10 TNFSF11 TNFSF15 TNS1 TP53 TP53INP1 TP63 TPBG TPM1 TPM2 TPM4 TRIM28 TRIM33 TSC1 TSC2 TUFM TXN TXNIP TYMS TYRO3 UCP2 VCAM1 VCAN VDR VEGFA VEGFC VHL VIM VTN WIPF1 WNT5A WNT5B WNT6 WWTR1 XBP1 YWHAG YWHAZ ZEB1 ZFP36 ZYX

Column: 12967_2023_4600_MOESM13_ESM.xlsx-TableS13-Table_S13_Stage_III_Differential_Genes; 12967_2023_4600_MOESM13_ESM.xlsx-TableS13-Unnamed_5
Caption: used to distinguish tumor cells from normal epithelial cells and immune cells (Additional file **13**)  Additional file 13: Stage III Differential Genes
Genes (656): ABCB1 ABCC3 ABCG2 ABI3BP ACTA2 ACTG2 ACTN4 ACVR1 ADAM10 ADAM12 ADAM17 ADM AFAP1L2 AGER AGO2 AGR2 AHR AKT1 AKT2 ALAD ALDH1A1 ALDOB ANG ANGPTL4 ANPEP ANXA1 ANXA2 ANXA5 APBB1 APLP1 AQP3 AQP9 AR AREG ARHGEF12 ARHGEF2 ARRB1 ATXN1 AURKA AXIN1 AXIN2 AXL BAG3 BASP1 BATF2 BCL2 BCL2L1 BCL6 BGN BHLHE40 BIRC2 BIRC5 BMP1 BMP2 BMP6 BRAF BRCA1 BRF2 BSG BTRC C5AR1 CADM1 CALD1 CALU CAMK1D CAP2 CAPG CAV1 CAVIN1 CBLB CBR1 CCL19 CCL2 CCL20 CCL22 CCL25 CCL5 CCN1 CCN2 CCNA2 CCND1 CCND2 CCNG2 CCR2 CCR5 CCR7 CD14 CD151 CD274 CD36 CD44 CD59 CD63 CD82 CDC42 CDH1 CDH11 CDH13 CDH2 CDH6 CDKN1A CDKN1B CDKN2A CEBPA CEBPB CFTR CKS2 CLDN4 CLDN7 CLU COL11A1 COL12A1 COL16A1 COL1A1 COL1A2 COL3A1 COL4A1 COL4A2 COL5A1 COL5A2 COL5A3 COL6A2 COL6A3 COL7A1 COL8A2 COLGALT1 COMP COPA CREBBP CRLF1 CRMP1 CRYAB CSF2 CSK CSNK2B CTBP1 CTHRC1 CTNNB1 CTNND1 CTSL CTSZ CUL3 CUL4A CX3CL1 CXCL1 CXCL12 CXCL13 CXCL14 CXCL16 CXCL6 CXCL8 CXCL9 CXCR4 CYB5R1 CYP7B1 DAB2 DCN DKK1 DNMT1 DPYSL3 DST DVL2 DYRK2 E2F1 ECM1 ECM2 ECT2 EDIL3 EDN1 EED EFEMP1 EFEMP2 EGF EGFR EGLN3 EGR1 EHD1 EIF2AK3 EIF2S1 EIF4E EIF4G1 EIF5A ELN EMP3 ENG ENO1 ENO2 EPB41L3 EPCAM EPHA2 EPHB2 EPHB3 ERBB2 ERN1 ERRFI1 ESR1 ESR2 ESRP2 ESRRA ETS1 ETS2 ETV1 ETV4 EXOC4 EZH2 EZR F2R F3 FAP FAS FASN FBLN1 FBLN2 FBLN5 FBN1 FBN2 FBP1 FBXW7 FERMT2 FGF2 FGF9 FGFR1 FHL1 FHL2 FKBP5 FLNA FLOT2 FMOD FN1 FOSL1 FOXA2 FOXC1 FOXC2 FOXJ2 FOXN3 FOXO1 FOXO3 FOXO4 FRAT1 FSCN1 FST FSTL1 FSTL3 FUCA1 FURIN FUT4 FZD2 FZD7 FZD8 G3BP1 GAB2 GADD45A GADD45B GAPDH GAS1 GATA3 GEM GJA1 GLI1 GLIPR1 GLIPR2 GLO1 GLRX GLS GLS2 GPC1 GPC3 GPI GPX7 GREM1 GSK3B GSN HAS2 HBEGF HDAC1 HDAC2 HDAC3 HDAC5 HDAC6 HDAC9 HDGF HES1 HGF HIF1A HIPK2 HK2 HMGB3 HMOX1 HNF4A HOXB9 HPGD HRAS HS6ST2 HSP90AA1 HSPA4 HSPA5 HSPB1 HSPB2 HTRA1 ID1 ID2 IDH1 IDH2 IFT88 IGF1 IGF1R IGFBP2 IGFBP3 IGFBP4 IGFBP7 IKBKG IL11 IL15 IL18 IL1B IL23A IL32 IL6 IMP3 INHBA INPP4B IRF6 IRF8 IRS1 IRS2 ISG15 ITGA2 ITGA3 ITGA5 ITGA6 ITGAV ITGB1 ITGB3 ITGB4 ITGB5 JAG1 JAG2 JAK2 JUN JUNB KAT2B KCNN4 KDM3A KDM4B KDM6B KIF5B KIT KLF4 KLF5 KLF6 KMT5A KRT17 KRT18 KRT19 KRT8 L1CAM LAMA1 LAMA2 LAMA3 LAMC1 LAMC2 LATS1 LEF1 LGALS1 LGALS3 LIF LIMA1 LMNA LMNB1 LOX LOXL1 LOXL2 LRIG1 LRP1 LRRC15 LTBP1 LUM LYN LYPD3 MAGEE1 MAP3K7 MAPK1 MAPK14 MAPK8 MATN2 MATN3 MCL1 MCM7 MDK MDM2 MEF2D MEST MET MFAP5 MGLL MGP MMD MMP1 MMP11 MMP13 MMP14 MMP2 MMP3 MMP7 MMP9 MSN MSX1 MTA1 MTHFD2 MTOR MUC1 MXRA5 MYB MYBL2 MYC MYCN MYD88 MYL9 MYLK NAMPT NCOA3 NCSTN NDRG1 NDRG2 NEDD4L NEUROG3 NF1 NFIL3 NFKB1 NFKBIA NHERF1 NID2 NLRP3 NME1 NMI NNMT NOTCH1 NOTCH2 NOTCH3 NOTCH4 NR1I2 NR4A1 NRP1 NRP2 NT5E NTM NUCLEOLIN NUMB OSM OVOL2 OXTR P2RY2 P3H1 PAK1 PAK4 PCBP1 PCOLCE PCOLCE2 PCSK1 PDCD1 PDCD4 PDGFB PDGFRB PDLIM4 PDPN PEBP1 PFN2 PGF PGRMC1 PHLDA1 PHLDA2 PIK3CA PIK3R3 PIN1 PKD1 PKP3 PLA2G4A PLAC8 PLAUR PLOD1 PLOD2 PLOD3 PMEPA1 PMP22 POMC POSTN PPARG PPARGC1A PPIB PPM1D PPP1R8 PRDX1 PRKAA2 PRKCA PRKCE PRRX1 PRSS2 PSME3 PTEN PTGS2 PTHLH PTK2 PTP4A3 PTPA PTPN11 PTPN14 PTPN6 PTX3 PVR QSOX1 RAB22A RAC1 RACK1 RAF1 RASA1 RASAL2 RB1 RELA RGS4 RHOA RHOB RHOG RNH1 ROCK1 ROS1 RUNX1 S100A4 S100A9 SAT1 SATB1 SCG2 SCUBE2 SDC1 SDC2 SDC4 SERPINE1 SERPINE2 SERPINH1 SFRP1 SFRP4 SGCB SGCD SHC1 SHH SIAH1 SIAH2 SIRT1 SKI SKIL SKP1 SKP2 SLC2A1 SLC39A6 SLC6A8 SLIT2 SLIT3 SMAD2 SMAD3 SMAD7 SMC1A SMC3 SMURF2 SNAI2 SNTB1 SOCS3 SOD2 SOX9 SP1 SPARC SPDEF SPHK1 SPOCK1 SPOP SPP1 SPRY2 SQSTM1 SRC SRF SRI ST14 ST6GAL1 STAT1 STAT3 STAT5A STC2 TACC3 TAGLN TBK1 TCF7 TFPI2 TGFA TGFB1 TGFB2 TGFB3 TGFBI TGFBR1 TGFBR2 TGFBR3 TGM2 THBD THBS1 THBS2 THY1 TIAM1 TIMELESS TIMP1 TIMP2 TIMP3 TJP1 TLE1 TLE4 TNC TNF TNFAIP3 TNFRSF11B TNFRSF12A TNFSF10 TNFSF11 TNFSF15 TNS1 TP53 TP53INP1 TP63 TPBG TPM1 TPM2 TPM4 TRIM28 TRIM33 TSC1 TSC2 TUFM TXN TXNIP TYMS TYRO3 UCP2 VCAM1 VCAN VDR VEGFA VEGFC VHL VIM VTN WIPF1 WNT5A WNT5B WNT6 WWTR1 XBP1 YWHAG YWHAZ ZEB1 ZFP36 ZYX

Column: 12967_2023_4600_MOESM15_ESM.xlsx-TableS6-Unnamed_6
Caption: expression for pseudotime in different stages of tumor cells using differentialGeneTest function (Additional file **15**)  Additional file 15: Correlation for genes and Pseudotime in stage I/II
Genes (153): ACKR1 ACTA2 ACTG2 ADCYAP1 ADIRF ALAS1 APOBEC3G APOC1 APOE ATF5 ATP5F1E BANK1 BICDL1 BUB3 C1QB CALD1 CAMK4 CCDC50 CCL11 CCL3 CCL3L3 CCL4 CCL4L2 CD37 CD69 CD7 CD74 CD79B CDC14A CFD CKB CLDN5 CLEC2B CMC1 COL1A2 COL3A1 CPA3 CST3 CSTB CTSG CXCL1 CXCL2 CXCL3 CYB5A DCN DDX24 DENND4A DERL3 DNTTIP2 DSTN DUSP4 EIF1 EREG FKBP1A GADD45B GAL GAPDH GZMB H4C3 HDC HERPUD1 HLA-DPB1 HLA-DRA HMGB1 HSP90B1 HSPA1A HSPA5 IFI6 IFNG IRF4 IRF7 KLRB1 KRT19 KRT8 LAG3 LCP1 LDLRAD4 LEPROTL1 LILRA4 LTB LUM LY9 LYZ MGP MS4A2 MT-ND3 MYH11 MYL9 MZB1 NCOA7 NHERF2 NKG7 NR3C1 NSMCE1 PABPC4 PDE3B PGF PHGR1 PLD4 PLVAP PPP1R14A PTMA RACK1 RAMP2 RGS2 RGS5 RPL12 RPL18A RPL28 RPL30 RPL34 RPL36 RPL37A RPL41 RPLP2 RPS14 RPS17 RPS21 RPS24 RPS3 RPS6 S100A11 S100A4 S100A9 SAMSN1 SARAF SAT1 SEC61G SELE SEPTIN1 SFRP2 SIK3 SLC15A4 SMIM14 SPARC SPINK4 SPP1 SPRY1 SRP14 SRSF7 SSR4 STAT4 SUB1 TBC1D10C TFF1 TNFRSF13B TNFRSF13C TNFRSF18 TNFRSF4 TPSAB1 TPSB2 UBE2C XBP1

Column: 12967_2023_4600_MOESM15_ESM.xlsx-TableS7-Unnamed_6
Caption: expression for pseudotime in different stages of tumor cells using differentialGeneTest function (Additional file **15**)  Additional file 15: Correlation for genes and Pseudotime in stage I/II
Genes (98): ABRACL ACTB APOE AQP3 AQP9 ARHGAP26 BICDL1 C12orf75 CACYBP CCL18 CCL3L1 CCL5 CD177 CD2 CD3D CD3G CD69 CD74 CD79B CORO1A CST3 DDIT4 DNAJB4 DOCK4 EIF2AK3 EIF3H FABP1 FAM177A1 FKBP4 FNDC3A FTH1 FTL GADD45G GNLY GPR171 GZMA GZMB GZMK HCAR2 HCAR3 HIPK2 HMGN1 HSP90B1 HSPA1A HSPA1B ICA1 ICOS IFNG IGLL5 IL2RA IL32 INTS6 ITM2A KLRG1 LIMD2 LYAR MAGEH1 MMP12 MMP9 MRPL18 MS4A1 MT-CO1 MYC MZB1 NKG7 NR3C1 NSMAF PDE3B PPP1CB PRDX6 PYHIN1 RACK1 RGS1 RHOH RORA RPL22L1 SAP18 SARAF SELL SH2D1A SIK3 SMARCA2 SMIM14 SOD1 SPP1 SSR4 STK17A TEX14 TMEM156 TNFRSF4 TNFSF9 TP53INP1 TUBA4A TXNDC5 UBB UBE2H VPS37B XCL2

Column: 12967_2023_4600_MOESM15_ESM.xlsx-TableS8-Table-S8_Marker_genes_for_T_cells_state
Caption: expression for pseudotime in different stages of tumor cells using differentialGeneTest function (Additional file **15**)  Additional file 15: Correlation for genes and Pseudotime in stage I/II
Genes (20): CCL2 CCL20 CCL3 CCL4 CD8A FASLG GZMA GZMB GZMH GZMK IFNG IL1A IL1B IL2 IL6 PRF1 PTGS2 TBX21 TLR4 TNF

Column: 12967_2023_4600_MOESM15_ESM.xlsx-TableS8-Unnamed_1
Caption: expression for pseudotime in different stages of tumor cells using differentialGeneTest function (Additional file **15**)  Additional file 15: Correlation for genes and Pseudotime in stage I/II
Genes (15): CD274 CSF2 CTLA4 CXCL12 CXCL5 CXCL8 ENTPD1 FOXP3 IDO1 LGALS3 MIF PDCD1 PTGS2 TIGIT VEGFA
